Paper: PMC10809463
Gene lists read by software from the paper's tables and supplementary files (Rummagene). Names were converted to human gene symbols, whatever the organism studied; row order is not kept.

Column: 13020_2024_Article_889.nxml-Table_1-Gene
Genes (13): ABCG8 SCAP FGFR4 ABCB11 NR0B2 SREBF2 CYP8B1 ABCG5 CYP7B1 CYP7A1 CYP27A1 NR1H4 GAPDH
